Paper: PMC5195898
Source: Rummagene, which extracts columns of genes from supplementary tables. Genes are given as human symbols even where the study used another organism, and not in the table's order.

Column: NIHMS825571-supplement-4.xlsx-Sheet1-H1975_vs_H1975_M1_cells_Differential_gene_expression
Caption: targets, we performed comparative transcriptome analysis of H1975 M1 and CIC-reconstituted H1975 M1 cells (**Supplementary table 2**)
Genes (886): ABHD11 ACHE ACP6 ACTA2 ACTG2 ACTN1 ACTN4 ADA ADAM19 ADAMTS10 ADGRE2 ADGRF4 ADGRF5 ADGRV1 ADM ADM2 ADORA2A ADSS1 AGMAT AGPAT3 AGR2 AGXT AIM2 AJUBA AK7 AKT2 AKT3 ALDH1L1 ALDH3A2 ALDH4A1 ALOXE3 AMER1 AMN AMPD3 ANGPTL4 ANK2 ANK3 ANKRD22 ANKRD27 ANKRD33 ANO9 ANPEP ANTXR1 ANTXR2 ANXA8 AP1M2 AP1S2 ARAP2 AREG ARGLU1 ARHGAP23 ARHGAP4 ARHGAP8 ARHGEF17 ARHGEF26 ARID3A ARL14 ARMCX4 ARPC1B ATL1 ATP10A ATP23 ATP2A3 ATP2C2 ATP5MJ ATP6V0D2 ATXN3 AXL AZGP1 B4GALNT4 BACE2 BATF2 BCL2 BDH1 BEGAIN BHLHE40 BICDL1 BIVM-ERCC5 BMERB1 BMP5 BSPRY BST2 BTBD6 C12orf75 C1GALT1 C1orf116 C1orf21 C4A C4B C5orf46 C6orf141 CA13 CABLES1 CACNG4 CADPS2 CAMK2N1 CAMKK1 CARD11 CARD6 CASP4 CASZ1 CATSPERT CAVIN2 CBLC CBS CCBE1 CCDC190 CCDC50 CCDC71L CCDC74A CCDC74B CCDC80 CCDC97 CCDC9B CCNK CCNO CCNYL1 CD14 CD63 CD68 CD70 CD79A CDA CDC42BPG CDC42EP4 CDC42EP5 CDC50B CDCA4 CDCP1 CDH1 CDH3 CDH5 CDK14 CDK15 CDKL2 CDS1 CELSR1 CEP128 CFAP20DC CFAP251 CFAP58 CGNL1 CHMP4C CHST15 CHSY3 CIC CIITA CKB CLDN11 CLDN12 CLDN7 CLIC2 CLIC3 CLIP4 CLMN CLU CMPK2 CNN1 COL12A1 COL17A1 COL4A5 COL8A1 COLGALT1 CORO1A CPEB1 CPM CPSF2 CPT1A CRABP2 CRB3 CRIP1 CSDC2 CSF2 CSPG4 CSRP1 CST6 CSTB CT45A2 CT45A3 CTAGE8 CTIF CTSL CTSS CTSV CXCL1 CXCL6 CXCL8 CYP26B1 CYP27B1 CYP27C1 CYP4X1 DAPP1 DCLK2 DCP1B DDIT3 DEF8 DENND1C DGKA DGKI DGLUCY DHCR7 DHRS2 DHRS9 DIO2 DIS3L DKK3 DMAC2 DMBX1 DMTN DNAH3 DNER DSC2 DSP DTNA DTX4 DUSP10 DUSP5 DUSP6 DUSP8 DYSF ECH1 EDA EDA2R EDNRA EEPD1 EGFR EGLN2 EGR1 EGR2 EID2 EID2B EIF4E3 ELMO3 EML1 EML5 EMP2 ENDOD1 ENPP4 ENTPD3 EPB41 EPB41L4B EPCAM EPHA1 EPN2 EPN3 EPS8L1 ERBB3 ERC1 ERCC2 EREG ERF ESRP1 ETV5 EVA1A F11R F2RL1 F2RL2 F2RL3 FADS3 FAM117A FAM171B FAM20C FAM89A FBXO25 FBXO32 FCGRT FCRLB FERRY3 FGFBP3 FGFR2 FGFR4 FHL1 FHL2 FKBP1B FLNC FLRT2 FNBP1 FNDC4 FOXA2 FOXC1 FOXJ1 FOXL1 FRAS1 FREM1 FSTL1 FUT2 FYCO1 G0S2 GALM GALNT12 GALNT3 GALNT5 GALNT8 GBP3 GBP5 GCK GDF11 GDF5 GEM GGT5 GJA3 GJB3 GJC1 GLI2 GNA14 GOLGA5 GOLT1A GON7 GPATCH2L GPR173 GPR39 GPR87 GPRC5A GRAMD1C GRB14 GRHL1 GRHL2 GSK3A GSTA1 GSTA2 GSTM3 GSTM4 GUCY1A1 H1-0 H3-3B HACD4 HAPLN1 HAS2 HAS3 HCN2 HDDC3 HERC2 HEXA HEY1 HHIPL2 HLA-DPA1 HLA-DRA HMGA2 HMOX1 HOOK1 HPN HS3ST1 HS6ST2 HSH2D HSPG2 HTR1D HTR7 IAH1 ID2 IDS IFI27L1 IFI27L2 IFI44 IFIT2 IFT43 IGF1R IGFBP2 IGFBP6 IGFBP7 IL17D IL17RE IL18R1 IL1R1 IL1RAPL1 IL1RN IL22RA1 IL31RA IL32 IL33R INF2 IQGAP2 IRF5 ISG20 ISM1 ITGA2 ITGA3 ITGA6 ITGB2 ITGB6 ITPK1 JAG2 JCAD JPH1 JPH2 JUP KALRN KANK1 KCNMB4 KCNQ3 KCNQ4 KCNS3 KDF1 KHDRBS3 KIAA0040 KICS2 KIF5A KITLG KLF5 KLK6 KMT2B KPNA7 KRABD1 KRABD3 KRT16 KRT17 KRT19 KRT80 KRTCAP3 KYNU LACTB2 LAD1 LAMA3 LAMB1 LAMB3 LAMC2 LAYN LGALS12 LGALS3 LGALSL LHFPL2 LIMS2 LOX LOXL1 LRFN3 LRIG1 LRP1 LRP5 LRRC75B LRRC8C LRRC9 LRRCC1 LSP1 LTB LY6K LYPD1 LYPD3 LYSET MAB21L4 MACC1 MAFF MAL2 MALL MAN2A2 MAOB MAP3K10 MAP6 MAP7 MAPK13 MAPK8IP1 MAPK8IP2 MAPRE3 MARVELD3 MATK MATN2 MBNL3 MBOAT1 MBTPS1 MCAM MCF2L MCOLN3 MDK MED29 MEF2C MEGF8 MEIOB MFAP2 MFAP4 MICA MICB MISP MLKL MLLT1 MLLT11 MLPH MMD MMP1 MMP10 MMP24 MMP24OS MMP9 MN1 MOB3B MOK MRC2 MREG MRLN MSRB3 MT-ND4 MT-ND4L MT1A MT1X MT2A MUC12 MUC3A MUC4 MXD4 MYEF2 MYEOV MYG1 MYH14 MYH15 MYH9 MYL7 MYL9 MYO1D MYO6 NAB2 NDFIP2 NDUFB1 NEBL NECTIN4 NEURL1 NFE2 NHSL2 NIBAN1 NIM1K NMNAT3 NNMT NOG NOMO1 NOMO2 NPAS2 NPTX2 NPW NR2F1 NR2F2 NR4A1 NRP2 NT5M NTN1 NTN4 NTNG2 NUAK1 OAS1 OASL OCLN OGDHL OLFML2A OLFML3 OPLAH OPN3 OSR1 OTUB2 OVCA2 OVOL1 OVOL2 P2RY2 PAEP PAFAH1B3 PAK6 PALLD PALM2AKAP2 PALMD PARD3B PARP12 PARP8 PBX1 PCDH1 PCDHA6 PCDHGA12 PCED1B PCGF5 PCOLCE PCOLCE2 PCSK1N PCSK5 PDE7B PDE9A PDGFA PDGFRB PDK2 PDLIM4 PEPD PGBD1 PHGDH PHLDA1 PHLDA3 PIP4K2C PIP4P2 PITPNC1 PKIG PKN1 PLAAT3 PLAC8 PLAUR PLCB4 PLCG2 PLD3 PLEKHA2 PLEKHA6 PLEKHA7 PLEKHB1 PLEKHG1 PLEKHG2 PLEKHH2 PLEKHO2 PLIN4 PLXNA4 PLXND1 PNPLA2 PON3 PPIA PPM1L PPP1R14C PPP1R1C PPP2R5C PPP4R3A PRDM1 PRDM8 PRDX5 PREX1 PRKCE PRKCH PROM2 PRPF40B PRRG4 PRSS22 PRSS3 PRSS8 PRUNE2 PSAT1 PSD4 PSMD8 PTCH1 PTGES PTGFRN PTN PTPN22 PTX3 PXDN PYCARD PYGO1 QPRT RAB11FIP1 RAB15 RAB25 RAB27B RAB9B RABAC1 RABGEF1 RALB RAPGEF5 RAPH1 RARG RASA3 RELL2 REPS2 RFTN1 RGCC RGL3 RGS17 RIBC2 RIPK2 RIPK4 RMDN2 RNASE1 RNASE4 RNF144A RNF223 RNF39 RNF43 RPAP1 RPH3AL RPS16 RPS19 RPS6KA2 RRM2 RRS1 RSAD2 RTL10 RTL9 S100A14 S100A2 S1PR3 SACK1A SACK1F SAMD15 SAMD4B SAMD9 SAT1 SBSN SCAMP5 SCARF2 SCEL SCIN SCN9A SDC3 SDHAF1 SDR16C5 SEC14L2 SELL SEMA3C SERPINA1 SERPINA3 SERPINA5 SERPINB1 SERPINB2 SERPINB5 SERPINB7 SFXN5 SH2D3A SH3BGRL2 SH3BGRL3 SH3BP1 SH3TC2 SHANK2 SHB SHOX2 SIRT2 SIX1 SLC16A14 SLC16A2 SLC16A4 SLC16A5 SLC1A3 SLC22A15 SLC22A3 SLC27A3 SLC29A4 SLC35F3 SLC35F6 SLC35G2 SLC38A4 SLC41A3 SLC66A3 SLC7A5 SLCO2A1 SLIRP SLIT2 SLPI SMAGP SMARCA2 SMIM14 SMIM22 SNAI2 SNAP25 SNX33 SORT1 SOX21 SP140 SPAG1 SPARC SPECC1L SPEG SPINK1 SPINT1 SPOCK1 SPP1 SQOR SRC SREBF2 SRF ST14 ST3GAL1 ST6GALNAC5 STAT5A STEAP1 STEAP1B STK32A STON2 STRIP2 STYK1 SUGP2 SULT1A4 SULT1E1 SULT2B1 SUN3 SUPT5H SYDE1 SYK SYNPO2 SYT11 SYT16 SYT17 TAGLN TBC1D30 TBC1D8 TBL1X TC2N TCF7 TCN1 TDRD7 TENT5B TGFA TGFB1 TGIF2 THEMIS2 THOC5 THRB TICAM2 TLCD4 TLE4 TLN2 TM4SF18 TM4SF19 TMC4 TMC5 TMC6 TMEM100 TMEM107 TMEM117 TMEM145 TMEM154 TMEM156 TMEM200B TMEM255B TMEM98 TNC TNFAIP2 TNFAIP8 TNFRSF11A TNFRSF19 TNS1 TNS4 TP53I11 TP53I3 TRAM2 TRAPPC9 TREM1 TRIM54 TRIM6 TRIM9 TRIP11 TRPV2 TRPV3 TSLIG3B TSPAN12 TSPAN13 TSPAN31 TSPOAP1 TTC22 TTC7B TTC8 TTC9 TTYH1 TWF1 TYMP UGT8 UNC13D UPP1 URI1 VGF VLDLR VOPP1 VRK1 VSIG10 VWA1 WASHC2C WDR20 WFS1 WIPF3 WNT5A WNT7B WNT9A WWC1 XRCC3 ZBTB18 ZBTB42 ZDHHC23 ZDHHC7 ZFP82 ZFP90 ZNF107 ZNF185 ZNF22 ZNF233 ZNF257 ZNF264 ZNF273 ZNF385A ZNF385B ZNF496 ZNF502 ZNF526 ZNF546 ZNF574 ZNF592 ZNF629 ZNF676 ZNF680 ZNF70 ZNF730 ZNF841 ZNF850 ZNF875 ZNF92

Column: NIHMS825571-supplement-6.xlsx-Sheet1-267_CIC_response_genes
Caption: 267 putative CIC targets, which contained the CIC binding motif (T(G/C)AATG(G/A)A) (Supplementary Fig. 15a, **Supplementary table 4**)
Genes (266): AADAT ABAT ABLIM1 ACBD5 AGMAT AGO1 AHCYL1 AK4 AKR1B10 ALAS1 ALDH3A2 ALDH3B1 ANAPC15 ANKMY2 APAF1 APC APPL1 ARFGEF1 ARHGAP18 ARHGAP19 ARHGEF3 AS3MT ASCC1 ASPH ATP2B4 ATPAF1 B3GNT5 BAG1 BCL7C BICRAL BORCS7 C11orf86 CALHM2 CALM3 CAPRIN1 CARMIL1 CASK CCDC32 CCNDBP1 CCNG1 CCNI CEP70 CHD9 CHTF8 CITED2 CKMT1A CKMT1B CLCN3 CLCN5 CNEP1R1 CNOT6 CNP CNTNAP3 COPB2 CORO2A COTL1 COX15 CPNE3 CRABP2 CREB3L3 CRIPT CRISPLD2 CSK DHX32 DHX57 DIO2 DLD DLGAP5 DNAJA2 DPP4 DPYSL3 DUSP10 DUT DZIP3 EDC3 EEIG1 EEIG2 EFCAB6 EFR3B ELOVL6 ELP4 ENTPD7 EPB41L1 ERCC6 ETFA ETV4 ETV5 ETV6 EXOC6 EXOSC6 FAM117A FAM81A FANK1 FAS FBLIM1 FECH GCNT1 GDI2 GLCE GMIP GNE GNPTAB GPI GRK5 GSTT2B GXYLT2 HAS3 HEXIM2 HEYL HIBCH HMGCR HMMR ID3 ID4 IDH1 IDH3A IK INPP5F IPO8 ISCA2 ITGA6 ITGB1BP1 JUP KDM1B KIF3A KLHL7 KRT19 L2HGDH LIPA LPGAT1 LRIG3 LRRC28 MAGED2 MAPRE2 MBNL1 MCCC2 MCHR1 MICOS10 MIDEAS MINDY2 MRPL43 MYO10 MYO5A MYPOP NADK2 NCOA7 NDUFA8 NDUFS1 NHSL3 NIPSNAP1 NOX5 NR2F2 NRG1 NRTN NSF NUAK2 NUDT17 NUDT7 NXT2 OAF OGDH OMA1 PACSIN2 PAIP2B PARL PBX1 PC PDE4B PDHA1 PDHB PDK4 PDLIM2 PFKFB2 PFN1 PGAM1 PGPEP1 PKM PLCE1 POLR2C PPARG PPFIA3 PPP3CA PPP6R3 PRAME PRKAR1A PRKCD PRTFDC1 PRX PSMD2 PTPN9 PTTG1 RAPGEF3 RASGEF1A RBBP9 RBM24 REST RHOBTB2 ROBO1 ROR1 RPP14 RPP30 RRM2B S100A9 SBNO1 SCFD1 SDHB SDHD SEC23A SEMA5A SERPINB9 SETD9 SIN3A SKAP2 SLC25A51 SLC2A12 SLC38A4 SLC44A2 SLC5A5 SNX27 SOCS6 SORL1 SOX4 SPDEF SPRED1 SPRY2 SUFU SULT2B1 TBL1X TCEAL1 TCF7L2 TCTN2 TCTN3 TENT4B TFIP11 TGFB3 THOC5 TM4SF18 TMEM14A TNFRSF21 TOP2B TRERF1 TRIM16 TRIM34 TRUB1 TSC22D3 UBE2I VAMP3 WBP1L WNT5A WSB2 YWHAQ ZBTB10 ZCCHC24 ZDHHC4 ZKSCAN2 ZNF106 ZNF184 ZNF20 ZNF217 ZNF253 ZNF395 ZNF486 ZNF709 ZNF772 ZSCAN5A ZYG11B

Column: NIHMS825571-supplement-5.xlsx-Sheet1-H1975_vs_H1975_M2_Differenetial_gene_expression
Caption: = 3.60e-10 for H1975 M1, ES = 5.67, p = 3.20e-06 for H1975 M2 (**Supplementary table 3a–b**)
Genes (915): ABCD1 ABCG2 ABHD11 ACSF2 ACTA2 ACTBL2 ADA ADAM19 ADAMTS10 ADGRE2 ADGRF4 ADM ADM2 ADORA2B AGPAT3 AHRR AHSA1 AIM2 AJUBA AKT1 AKT2 AKT3 ALDH5A1 ALDOC ALKBH5 ALOXE3 ALPP AMOT AMTN ANGPTL4 ANK2 ANKRD1 ANPEP ANTXR1 ANTXR2 AOPEP AOX1 AP1M2 APOLD1 AQP3 AREG ARFGEF1 ARGLU1 ARHGAP29 ARHGAP6 ARHGAP8 ARHGDIB ARHGEF17 ARHGEF35 ARHGEF9 ARID3A ARMC1 ARMCX1 ARMCX4 ARMH1 ARPC1B ARSD ARVCF ASNS ASS1 ATAD2 ATG101 ATL1 ATOSA ATP10A ATP13A4 ATP2A3 ATP2C2 ATP5F1B ATP5MJ ATP6V0D2 AURKB AXL B4GALNT3 BACE2 BACH2 BASP1 BBC3 BCAS3 BCL2 BFSP1 BHLHE40 BICDL1 BIRC7 BLVRB BMP4 BRCA1 BSPRY BTBD19 BTBD6 BTN2A2 BUB1 BZW1 C1QBP C1orf116 C1orf21 C21orf91 C4A C5 C6orf141 CA9 CACFD1 CACNA1H CALB2 CALM1 CASP8 CATSPERT CAV2 CAVIN2 CBLC CBR1 CCBE1 CCDC180 CCDC190 CCDC71L CCDC74A CCDC85C CCDC88C CCDC92 CCDC9B CCK CCNK CCNYL1 CD276 CD68 CDC42EP4 CDC50B CDCA4 CDCP1 CDH1 CDH5 CDK2 CENPK CENPO CEP128 CFAP20DC CFAP251 CGNL1 CHCHD10 CHD2 CHST15 CIC CILP CILP2 CINP CIP2A CITED2 CKB CKS1B CLCF1 CLCN4 CLDN7 CLIC3 CLIP3 CLIP4 CLMN CLU CMPK2 CMTM3 CNN1 COA8 COL12A1 COL16A1 COL4A3 COL4A4 COL6A1 COL8A1 COPS5 COPS8 COQ8B CPM CPNE3 CPSF2 CSF1 CSK CSPG4 CST6 CSTB CT45A2 CT83 CTAGE8 CTF1 CTSB CTSC CUL4A CYCS CYP26B1 CYP4F12 CYP4X1 CYP51A1 DAPP1 DCBLD2 DDX46 DEDD2 DEF8 DGKA DGKI DHFR DHRS9 DICER1 DIS3L DISC1 DLX4 DMAC2 DMRT2 DMTN DNAH17 DNASE1L1 DNASE2 DNER DNMT3B DOCK10 DOCK11 DOCK3 DSCC1 DSG2 DTL DTX4 DUSP15 DUSP5 DUSP6 DUSP8 DYRK1B DYSF ECH1 ECHDC2 EDN1 EDN2 EFHD2 EFNB1 EFNB2 EGFR EGLN2 EGLN3 EGR1 EID2 EID2B EIF5 ELL2 ELMO3 ELOC ENDOD1 ENTPD3 ENTREP1 EPB41L3 EPB41L4B EPCAM EPHA1 EPN2 EPPK1 EREG ERF ERMARD ESPN ESRP1 ESYT1 ETV4 ETV5 EVA1A EXO1 F11R F12 FABP5 FADS3 FAT4 FBLN1 FBXO32 FCGBP FCGRT FCRLB FGFBP3 FGFR2 FGFR4 FHL1 FHL2 FKBP1B FLNC FMNL1 FN1 FNBP1 FNDC4 FOLR1 FOXA2 FOXJ1 FOXL1 FRAT1 FTCD FURIN FYN G0S2 GABRE GALNT3 GALNT5 GALNT8 GDAP1 GEMIN6 GJA1 GJB3 GKAP1 GLIS2 GLRB GLRX2 GLRX5 GNA15 GNG11 GOLGA5 GOLGA8N GOLGA8R GOLGA8S GPATCH2L GPC4 GPD2 GPR173 GPR3 GPR39 GPR87 GPRC5A GRB14 GRHL2 GSK3A GSKIP GSTM2 GSTM4 GSTO1 GSTO2 GYG2 H2AC11 H2AC19 H2AC8 H3-3B H3C10 H6PD HAPLN1 HAS2 HAS3 HCN2 HCN4 HDAC6 HDDC3 HERC2 HEXA HHAT HHIPL2 HK2 HMGA2 HOGA1 HOOK1 HPCAL1 HPDL HS6ST2 HSP90AA1 HSPD1 HSPE1 HTR7 ICA1 IFI27L2 IFI44 IFT43 IGF1R IGFBP2 IGFBP5 IGFBP6 IGFN1 IL17D IL17RC IL18R1 IL31RA IL32 IL4R IL7R IMP4 INHBA INSIG1 IPO5 IQCN IQGAP2 IRF6 IRS1 ITGA2 ITGA3 ITGA5 ITGA6 ITGB1BP1 ITGB2 ITGB6 ITPK1 IVL JADE2 JAG2 JCAD JPH1 JPH2 JPT1 KANK1 KDF1 KDM6A KHDRBS3 KIAA0040 KIF26A KIF27 KIF5A KITLG KLC1 KLF10 KLF5 KLHDC2 KLK6 KMT2B KPNA2 KPNA7 KRABD3 KRT17 KRT19 KRTCAP3 KYNU LAD1 LAMB2 LAMB3 LAMC2 LAPTM4B LARP4 LARP6 LCLAT1 LCN2 LDHA LGALS3 LGMN LHFPL2 LIMS2 LIN37 LIPG LOX LOXL1 LOXL2 LRPPRC LRRC37A3 LRRC8B LRRC8C LRRC9 LRRCC1 LSP1 LTB LUM LYPD6 LYSET MAFF MAL2 MALL MAN1C1 MAN2A1 MAN2A2 MAOA MAP1LC3C MAP2 MAP2K5 MAP3K10 MAP3K20 MAP4K4 MAP6 MAP7 MAPK13 MAPKBP1 MARK3 MBNL3 MCM4 MCTP2 MED12 MED29 MEGF6 MEGF8 MELK MEMO1 MET METTL1 MFAP2 MKX MLLT11 MLPH MMP1 MMP24 MMP24OS MN1 MOK MOSPD1 MPRIP MRC2 MRPL11 MRPS28 MSH2 MSRB3 MST1 MT1A MT2A MTFR1 MTMR10 MUC3A MXD4 MYEOV MYG1 MYH15 MYL9 MYO19 MYO1B MYO6 NACAD NAGS NBN NCAPH NCEH1 NDFIP2 NECTIN1 NEIL1 NFATC4 NMU NOG NOL4L NPAS2 NPPB NPR3 NPTX2 NR2E3 NR2F2 NRP2 NSMCE3 NTN4 NUDT8 NUMBL NUP35 NUP85 NUPR1 NUTM2D OASL OBI1 OCLN OCRL OGT OLFML2A OLFML3 OPN3 ORMDL2 OSGIN2 OST4 OTUB2 OVOL1 OVOL2 P2RX7 P4HA1 PA2G4 PAF1 PAFAH1B3 PALLD PALM PALMD PAPOLA PAPPA PAQR6 PARD3B PARP12 PARP6 PBX1 PBXIP1 PC PCDH1 PCDH7 PCDHA6 PCDHGA12 PCOLCE PDE5A PDGFA PDGFB PDGFRB PDK1 PDK2 PDLIM4 PET117 PFKFB3 PGAM1 PGPEP1 PHB1 PHETA2 PHGDH PHLDA1 PHLDA2 PHLDB1 PIK3IP1 PIK3R3 PIP4K2C PITPNC1 PKIB PKIG PLA2G4C PLAC8 PLD3 PLEKHA6 PLEKHA7 PLEKHG2 PLEKHG4 PLEKHO2 PLEKHS1 PLOD2 PLXNA4 PLXND1 PNPLA2 PNPLA4 PNPLA7 POLR3G PPM1G PPM1L PPP1CA PPP1R14C PPP1R26 PPP2R5C PPP4R3A PRAF2 PRDM8 PRDX5 PREX1 PRIM1 PRKAR1A PRKCH PRR13 PRSS22 PRTFDC1 PRTG PRUNE2 PSAT1 PSD4 PSMB3 PSMC1 PSMC3IP PSMD12 PTCH1 PTGES PTGES3 PTGFRN PTN PTPRG PXDC1 PXDN PXYLP1 PYGO1 QPRT RAB11FIP1 RAB15 RAB31 RABAC1 RACGAP1 RALB RALGDS RAP1GAP RAPGEF5 RAPH1 RASA1 RASA3 RASD1 RASGRP1 RASSF9 RBIS RBMS3 RCE1 RCN2 RCOR1 RELL2 REPS2 RFC2 RFX5 RGS17 RHOF RIBC2 RIMKLB RIPK2 RIPK4 RNASE1 RNASE4 RNASEH1 RND3 RNF144A RNF208 RPL22L1 RPP25 RPS16 RPS19 RPS6KA2 RRAGB RRAGD RRM2 RRP15 RRS1 RTL5 S100A14 S100A2 S1PR3 SACK1A SACK1F SAMD4B SARNP SCARF2 SCEL SCML1 SCN1B SDC1 SDK1 SEC14L2 SEL1L3 SELENOI SELENOP SEMA3C SEMA6C SERPINA1 SERPINA3 SERPINA5 SERPINB2 SERPINB5 SERPINB7 SERTAD3 SETD3 SF3B6 SFXN5 SGO2 SH2D3A SH3BGRL SH3BGRL3 SH3BP1 SH3GLB2 SHANK2 SHB SHC3 SHCBP1 SHOC1 SIN3B SIRT2 SIVA1 SLC16A2 SLC16A3 SLC16A5 SLC1A3 SLC20A1 SLC27A1 SLC35F3 SLC35F6 SLC35G2 SLC7A10 SLC7A5 SLCO2A1 SLIRP SLIT2 SLPI SMAD3 SMAD6 SMAGP SMIM10 SMIM22 SMPD1 SMUG1 SMYD2 SNAP23 SNED1 SNX33 SOAT1 SP100 SP140 SPAG1 SPAG17 SPARC SPATS2L SPEG SPG11 SPINT1 SPINT2 SPOCK1 SPOCK2 SPTBN5 SQOR SRGAP1 SRGN SSC5D ST14 ST3GAL1 STAMBPL1 STARD9 STC2 STEAP1 STEAP4 STK32A STK33 STRADB STRIP2 STYK1 SUPT5H SYK SYNJ2 SYT17 SYT8 TACSTD2 TAGLN TAPBP TBC1D30 TBL1X TC2N TCEAL9 TCF7 TCN1 TDP1 TEAD3 TEX15 TEX30 TFDP1 TGFA TLCD1 TLE4 TLR2 TM4SF19 TM9SF2 TMC5 TMCC3 TMEM130 TMEM154 TMEM156 TMEM185B TMEM255B TMEM50B TMEM70 TMEM86A TNFAIP2 TNFAIP8 TNFRSF11A TNFRSF19 TNFRSF8 TNS4 TNXB TOP6BL TOX TP53INP2 TPD52L1 TPM1 TPRN TRABD2A TRAK2 TRAM2 TRIM6 TRIM9 TRIP11 TRPV2 TRPV3 TSPAN12 TSPAN13 TSPAN5 TSPOAP1 TSPYL2 TTBK2 TTC7B TTYH2 TTYH3 TUBA1B TUBG1 TUBGCP3 TWF1 TWF2 TYMP U2AF1L4 UACA UBA6 UBASH3B UBE2E3 UBR7 UCP2 UGCG UGDH UGT8 ULK1 UPP1 USP20 VGF VOPP1 VPS13C VPS39 VRK1 VSIG10 WARS1 WDHD1 WDR20 WDR43 WDR45 WFS1 WNT5A WNT7B WNT9A WSB2 WWC1 XRCC3 YWHAQ YY1 ZBTB18 ZBTB7C ZC3H14 ZDHHC11B ZMAT1 ZMYM3 ZNF106 ZNF181 ZNF257 ZNF264 ZNF385A ZNF385B ZNF503 ZNF546 ZNF574 ZNF75D ZNF841 ZNF875 ZNF92 ZRANB1 ZSCAN31 ZSWIM4 ZWINT

Column: NIHMS825571-supplement-3.xlsx-Sheet1-H1975_M1_vs_H1975_M1_CIC_reconstitution_Differential_gene_expression
Caption: 0.5% in early (n = 381) and 2.8% in advanced-stage (n = 107) cases (**Supplementary table 1**)
Genes (1191): AASS ABCA3 ABCA5 ABCA7 ABCC3 ABCG2 ABHD14B ABI3BP ABRAXAS1 ACAA2 ACADSB ACADVL ACAP3 ACAT1 ACAT2 ACOX1 ACOX2 ACP3 ACTBL2 ACTG2 ADAMTS10 ADAMTS13 ADAMTS14 ADAMTS2 ADAMTS6 ADAMTSL4 ADAT2 ADD3 ADGRE2 ADGRF1 ADGRF5 ADM ADM2 AEN AGAP5 AGAP6 AGAP9 AGO1 AGPAT4 AGT AHNAK2 AIM2 AKR1B10 ALDH1A3 ALDH3A2 ALDH3B1 ALDH7A1 ALDH9A1 ALKBH7 ALPK2 ALPK3 ALPP ALS2CL AMACR AMH AMPD3 AMT AMY2B ANAPC15 ANGPTL4 ANK1 ANK2 ANKLE1 ANKLE2 ANKRD10 ANKRD29 ANKRD36 ANKRD36B ANKZF1 ANO9 ANP32A ANPEP ANXA11 AOC2 AOC3 AOX1 AP1G2 AP5Z1 APAF1 APBB3 APC APOBEC3C APOBEC3F APOL1 AQP3 ARAP2 ARFGEF3 ARGLU1 ARHGAP11A ARHGAP18 ARHGAP19 ARHGAP40 ARID3B ARL10 ARL14 ARL14EPL ARL17A ARL3 ARMH1 ARNT2 ARRDC1 ASB7 ASB9 ASCC1 ASH2L ASIC3 ASNS ASS1 ATAD3B ATF3 ATG16L2 ATG9B ATP10D ATP1B1 ATP2B4 ATP5F1B B3GALNT1 B3GNT5 BACH1 BAG1 BCL2L2 BCL7C BEAN1 BHLHA15 BHLHE41 BMP1 BMP4 BMP5 BTBD19 BTN3A3 BUD23 C11orf86 C1QTNF1 C1R C1S C2CD2L C3 C4A C4B C5orf63 CA12 CA13 CACNA1H CACNB1 CACNG4 CACNG8 CADM1 CADPS2 CALB2 CAMTA2 CAPN5 CAPNS1 CAPRIN2 CARD16 CARD6 CARHSP1 CASP1 CASP4 CAT CAV1 CBX5 CCBE1 CCDC14 CCDC144A CCDC190 CCDC57 CCDC6 CCDC78 CCDC9B CCN5 CCNA1 CCNB2 CCNL1 CCNL2 CCNO CD14 CD163L1 CD274 CD74 CDC42EP3 CDH24 CDH3 CDH5 CDK10 CDK5RAP3 CDKN1C CEACAM19 CEACAM6 CEBPG CEMIP CENPT CERS1 CFAP58 CFB CFH CFI CHAC1 CHI3L2 CHKB CHN1 CHP1 CHRNB1 CHSY1 CHTF18 CIB1 CIC CIITA CILK1 CITED2 CKMT1A CKMT1B CLASRP CLCN6 CLDN1 CLDN15 CLIP4 CLK1 CLMB CLPB CLPX CMBL CMKLR2 CNN1 CNTN1 CNTNAP1 CNTNAP3 COL11A2 COL12A1 COL13A1 COL17A1 COL21A1 COL27A1 COL3A1 COL4A5 COL6A6 COL7A1 CORO2A CORO6 COTL1 COX15 COX18 CPA3 CPE CPNE3 CPT1B CPT2 CPVL CREB3L3 CREB5 CREBZF CRISPLD2 CRMP1 CSAD CSF2 CSNK1G1 CSPG4 CST7 CTH CTSB CTTN CXCL16 CXCL2 CXCL5 CYBRD1 CYP1A1 CYP21A2 CYP27A1 CYP2E1 CYTH2 CYTH3 DARS2 DBH DBNDD2 DBP DCBLD1 DCLK1 DDIT3 DDX11 DDX39B DDX60 DENND11 DENND6B DERL3 DGCR8 DGKA DGKD DGKE DHRS2 DHX32 DIAPH3 DIO2 DISP2 DISP3 DLAT DLD DMBT1 DMTF1 DNAAF19 DNAH17 DNAJB9 DNAJC1 DNAJC15 DNHD1 DOC2A DOCK11 DOCK3 DOK4 DOP1B DPCD DPH6 DPP3 DPP4 DPY19L1 DPYSL2 DRAM1 DSE DSP DTNA DUSP1 DUSP22 DUSP4 DUSP6 DUSP8 DZIP3 ECHDC2 ECHS1 ECM1 ECM2 EDA2R EDN2 EEPD1 EFNB2 EFR3B EGFL8 EGR1 EID1 ELMO3 ELMOD3 ELOVL6 EME2 EML5 ENGASE ENHO ENO3 ENTPD5 EPB41L2 EPB41L4B EPHB3 EPS8L2 ERG28 ERMP1 ERV3-1 ESPNL ETFA ETV1 ETV4 ETV5 EVI2A EVL F13A1 F2RL1 F2RL2 F3 FADS3 FAM117B FAM156A FAM156B FAM171B FAM187A FAM24B FAM89A FAT3 FBLIM1 FBXL2 FBXL6 FBXO33 FCSK FDXR FERMT1 FGF1 FGF11 FGF13 FHL1 FHL2 FICD FILIP1L FLCN FMNL3 FNBP4 FOS FOXA1 FOXL2NB FOXM1 FOXO6 FOXP2 FPR1 FREM1 FRK FRMD4B FSTL1 FSTL3 FUBP1 FYN FZD4 FZD7 GABARAPL1 GABBR1 GABRE GAD1 GADD45B GALNT18 GALNT3 GALNT6 GAS6 GASK1B GBA2 GBP5 GCNT1 GDF15 GDF5 GFPT2 GGA3 GIGYF1 GIPR GLDN GLIPR1 GLP2R GLRB GLUD1 GM2A GNAO1 GNB3 GNG2 GOLGA6L4 GOLGA8A GOLGA8B GOLM2 GPAM GPR132 GPR63 GPRASP1 GPRIN2 GPX3 GRK5 GSDMB GSDME GSTA1 GSTA4 GSTO2 GTF2A1 GTF3C6 GTPBP2 GUCY1A1 GUCY1B1 H2BC15 HAPLN1 HAPLN3 HAS3 HCAR1 HCN3 HDAC9 HDGFL3 HENMT1 HERC5 HERPUD1 HES1 HES4 HEXIM1 HFE HHIPL2 HID1 HIP1 HIP1R HK2 HKDC1 HLA-B HLA-C HLA-DMA HLA-DMB HLA-DRA HLA-F HMCN1 HMGCS1 HMGN2 HNF4G HNRNPA1L3 HNRNPU HRK HS3ST5 HS6ST2 HSBP1L1 HSDL1 HSF4 HSPA5 HTATSF1 HTRA1 HYI HYOU1 HYPK IARS2 ICAM5 ID1 ID2 ID3 ID4 IDH1 IDH2 IFIT1 IFIT2 IGFBP4 IGFBP5 IGFBP6 IGFBP7 IGFN1 IGSF9B IL17RC IL18BP IL1RAPL1 IL21R IL24 IL31RA IL32 ILDR2 INHBE INTS14 IQGAP1 IQGAP3 IREB2 IRF6 IRX5 ISLR ISM1 ISYNA1 ITGA1 ITGA11 ITGA6 ITGB3 ITIH4 ITPR1 IVD JAG1 JAG2 JCAD JDP2 JMJD7-PLA2G4B JPH1 JPH2 KAT6B KBTBD4 KCNAB3 KCNH1 KCP KCTD3 KCTD6 KDR KHDC4 KIFC2 KLF4 KLHDC7B KLHL17 KLHL27 KLHL29 KLHL4 KRT15 KRT16 KRT17 KRT19 KRT32 KYNU L1CAM L3MBTL1 LAD1 LAMB2 LAMP3 LBP LCAT LCN2 LCNL1 LDB3 LDHA LDHD LENG8 LGALS12 LGMN LGR4 LHFPL6 LHX1 LHX4 LIFR LIG4 LIPA LIPG LIX1L LMTK3 LONRF3 LOXL1 LPCAT1 LPCAT2 LPIN3 LRG1 LRRN4 LSM3 LTB4R LTB4R2 LTF LTO1 LUC7L3 LUM LXN LY6G5B LYPD3 MAFG MAFK MAGED1 MAGED2 MAMDC4 MAN2C1 MAP10 MAP1A MAP3K14 MAP3K7CL MAPK15 MAPK8IP3 MAPRE2 MARCO MARVELD1 MAT2A MATN2 MB21D2 MBNL3 MCAM MCHR1 MCRIP2 MDFIC MEGF6 MEGF8 MEIS2 MEOX1 METRNL MFAP3L MFAP4 MFNG MGAM MGAT4C MGLL MGMT MLLT6 MLXIPL MMP13 MMP14 MMP2 MMP24 MN1 MOB3A MOCOS MORF4L1 MPP2 MPZL2 MRC2 MRNIP MROH1 MROH6 MRPL11 MRPS25 MRPS34 MST1 MST1R MSX1 MT-ATP6 MT-CO1 MT-CO2 MT-CO3 MT-CYB MT-ND4 MT-ND4L MT-ND5 MT-ND6 MT1E MT1F MT1M MT1X MUC1 MUC16 MUC4 MUC5B MUSK MUSTN1 MX2 MYBPC2 MYBPH MYH15 MYO15B MYO18A MYO5A MYO6 MYOZ2 MZF1 NABP1 NAPSA NAT9 NATD1 NAV1 NBEAL2 NCF2 NCOA7 NCR3LG1 NDOR1 NDUFA6 NDUFAF1 NDUFB10 NDUFB6 NEDD9 NEIL1 NEO1 NET1 NFATC2 NFKBIA NFKBIZ NGEF NIBAN1 NICN1 NIPAL2 NKTR NKX2-1 NLGN3 NLRP1 NLRP10 NMB NME3 NMU NOG NOX5 NPDC1 NPIPA1 NPIPB3 NPIPB4 NPIPB5 NPR1 NPR3 NQO1 NR2F1 NR2F2 NRBP2 NRG1 NRIP3 NRK NTN1 NUAK2 NUBPL NUP210 NUPR1 NXF1 OASL OAT OCLN OGT OR2T33 OR2T8 OTOGL OVGP1 P2RY11 P4HA1 P4HTM PABPC1L PADI3 PAIP2B PAK6 PAPLN PAPPA PAPPA2 PAPSS2 PAQR6 PARD3B PARD6B PARP12 PARP16 PARP8 PBX1 PC PCDH18 PCDHGC3 PCLAF PCSK6 PDCD1LG2 PDCD4 PDE4B PDGFB PDGFRL PDHB PDK2 PDK3 PDK4 PDLIM2 PDP2 PDPK1 PDZD8 PDZK1 PEA15 PEBP1 PEG10 PEX11A PGAM1 PGCKA1 PGGHG PHLDA1 PIDD1 PIK3C2B PIK3R3 PILRB PIMREG PIR PITPNM3 PKD1 PKIG PKM PLA2G4A PLA2G4C PLAAT4 PLCE1 PLEK2 PLEKHA2 PLEKHA4 PLEKHA6 PLEKHA7 PLEKHG5 PLEKHS1 PLIN4 PLK2 PLXDC1 PLXDC2 PLXNB1 PLXNB3 PMP22 PNISR PODNL1 PODXL PODXL2 POLM POLN PPARG PPFIA1 PPM1E PPP1R3C PPP1R3E PPP1R9A PRDX3 PREX1 PRICKLE2 PRKCA PRPF38B PRR14L PRR5L PRRG4 PRRT2 PRSS53 PSG1 PSG11 PSG2 PSG3 PSG4 PSG5 PSG8 PSG9 PSMC3IP PSPC1 PTEN PTGDS PTGES3L PTGS1 PTGS2 PTHLH PTK2B PTN PTP4A1 PTPN22 PTPN3 PTPRB PTPRE PTPRJ PTTG1 PTX3 PXDC1 PXMP4 PXYLP1 QPRT RAB15 RAB30 RAB32 RAB3D RAD9A RAP1GAP RASGRF1 RASSF3 RBBP9 RBM47 RBM5 RBM6 RC3H1 RCAN1 RFLNB RFPL4A RFX5 RGL1 RGL3 RGMB RGS11 RGS16 RGS4 RGS7 RHOB RHOBTB1 RHOV RHPN1 RIMKLB RIMS2 RIPOR3 RND1 RNF144B RNF207 RNF5 ROBO3 ROBO4 ROR1 ROS1 RPH3AL RRAD RSAD2 RSRP1 RTL6 RUNX2 S100A10 S100A9 SAA1 SALL2 SAMD10 SAMD9L SAT1 SATB1 SCHIP1 SCN9A SCNN1A SCNN1D SDC2 SDC3 SDK1 SEC31B SECISBP2L SECTM1 SEMA3E SERAC1 SERPINA1 SERPINA5 SERPINB3 SERPINB4 SERPINB8 SERPIND1 SERPINE1 SERPINF1 SESN2 SESN3 SFTPB SGSH SGSM2 SH3BP5 SHCBP1 SHROOM3 SIN3A SIRT1 SIRT7 SKAP2 SLC12A4 SLC16A12 SLC16A2 SLC16A4 SLC16A7 SLC17A9 SLC1A3 SLC1A4 SLC22A5 SLC23A3 SLC24A1 SLC25A27 SLC25A29 SLC25A37 SLC26A6 SLC29A1 SLC29A2 SLC2A11 SLC2A12 SLC37A2 SLC38A3 SLC38A4 SLC39A8 SLC3A2 SLC43A3 SLC44A2 SLC4A8 SLC52A3 SLC5A5 SLC6A6 SLC6A9 SLC75A1 SLC7A1 SLC7A11 SLC7A2 SLC7A6 SLC7A7 SLCO2A1 SLITRK6 SMAD3 SMAD6 SMARCD3 SMOC1 SMPDL3B SMS SNED1 SNN SNTB1 SNTB2 SNUPN SNX27 SOCS1 SORBS1 SORBS2 SORCS2 SORT1 SOX4 SP140 SPAG17 SPATS2L SPEG SPINT2 SPOCK1 SPPL2B SPRN SPRY1 SPTBN2 SSBP3 SSC5D ST3GAL1 ST3GAL2 ST8SIA1 STAB1 STAG3 STARD13 STAT2 STC1 STC2 STK36 STN1 STRA6 STX1B SULT1A4 SULT1C2 SUOX SYBU SYDE2 SYNE1 SYNE2 SYNPO SYNPO2 SYT16 SYT8 SYTL2 SYTL3 SYTL5 SYVN1 TAF9B TAP2 TARS2 TARS3 TBC1D3C TBC1D3F TBC1D3H TEF TENM2 TENT5B TEPSIN TET1 TFPI2 TGFA TGFB3 TGFBR1 THBS3 THNSL1 THNSL2 TIAM1 TIMP2 TIMP4 TIPE3 TJP3 TK1 TLE2 TLE6 TLR2 TM4SF1 TMEM117 TMEM143 TMEM178A TMEM38A TMEM40 TMEM47 TMEM63A TMEM86A TMPRSS15 TMPRSS9 TMT1A TNFRSF11B TNFRSF1B TNFRSF25 TNIK TNNI2 TNNI3 TNRC6B TNS1 TP53I3 TPD52L1 TPT1 TRABD2A TRAF1 TRAFD1 TRANK1 TRIM2 TRIM73 TRMT2B TRPM2 TSPAN15 TTC28 TTC39C TTLL3 TTLL7 TWF2 TXN2 TYMP U2AF1L4 UAP1 UBA7 UBASH3B UBR4 UBXN10 UGT8 ULK1 UNC45A UNC93B1 UPK3BL1 USF3 USP28 USP36 VAMP1 VARS2 VEGFA VPS35 VSIR VTN WDR27 WDR97 WFDC3 WNK4 WNT5A WWC1 WWTR1 XIRP2 XRCC2 XRCC6 YBX1 YJEFN3 YPEL4 ZDHHC17 ZDHHC23 ZGLP1 ZMAT1 ZMAT5 ZNF106 ZNF117 ZNF217 ZNF233 ZNF337 ZNF436 ZNF467 ZNF589 ZNF692 ZNF703 ZNF704 ZNF737 ZNF783 ZNF841 ZP1 ZSCAN23 ZSCAN31 ZSCAN5A ZYG11B
